Gene lists read by software from the paper's tables and supplementary files (Rummagene). Names were converted to human gene symbols, whatever the organism studied; row order is not kept.

Genes (33): FOXG1, ZP4, GRID2, NOG, SEMA6A, BMP2, PCDH7, LRTM1, OPCML, LRRC4C, CDH10, PTPRT, ALCAM, NCAM1, CDH18, CDH2, TENM4, ROBO1, EPHA6, KIRREL3, NCAM2, GATA3, PCDH15, NTM, MBL2, SLITRK5, SEMA3A, CDH7, NRXN3, NDN, EPHA3, PCDH10, CXADR
Column: mmc16.xlsx-S15_GO_ncDNVs-Supplemental_Table_15

Genes (12): ZP4, SEMA3A, KIRREL3, TENM4, NCAM1, FOXG1, GATA3, EPHA6, SLITRK5, LRTM1, PCDH7, ROBO1
Column: mmc17.xlsx-S16_cCREs-Unnamed_1

Paper: PMC11772982
